Source: Rummagene, which extracts columns of genes from supplementary tables. Genes are given as human symbols even where the study used another organism, and not in the table's order.

Genes (1837): NRBF2, ECE2, TMCO1, GPN2, CUL2, RUNDC3A, COPS7A, HPCAL4, DLD, FZR1, DPM1, ZDHHC4, BSN, PITPNB, SCAMP5, MAGEF1, GPKOW, FBXO9, RPL23, ABR, CORO2A, GGH, MAST1, CTNNBIP1, DPP6, PNKP, TWIST1, SGSH, SLC25A5, DGKB, ZNF544, PRAF2, STMN2, CKMT1B, WDR47, FUCA1, NRCAM, GPD1, PLD3, CPNE6, CPN2, SERF1B, ACSL6, EDC3, SKIC8, NCALD, KLHL7, NDRG4, TCP11L1, ANO3, NREP, GCH1, USP46, BBS5, APC, IQSEC1, SLC9A1, ZMYM4, RIMS1, NOL4, EFR3A, MYL12B, GRIK5, FARSA, GCLM, ZWINT, LGALS8, SCYL2, ATR, GLS, NAPG, WDR7, KCND3, CSTF3, MAPRE2, SV2A, AKAP7, ANAPC13, HRAS, FAM234B, UQCRQ, TIMM10B, DEPDC5, CXXC4, HMGB3, NME5, AGAP2, MSH2, AARSD1, AGPAT5, HTR2A, PI4K2A, MTPAP, PPFIA3, RFK, FRMPD1, CCNH, SYNRG, ERI3, MAK16, KCNJ6, AGA, ST6GALNAC5, AGMAT, RET, SLC35C1, PDSS2, CDO1, EIF2S1, MSL1, IMP4, PAIP1, B3GNT2, ELOVL6, ABCE1, NCDN, RASAL1, TRAK1, TAF9, PDXK, LMO3, KYAT3, SYNGR1, COX15, BCL2L2, GABRB3, LRRC49, PFDN4, HARS1, MTNR1A, OAZ2, TXNL4A, FGF12, PSMD10, LASP1, PVR, ELAC2, MLF1, TCEA2, SCRN1, GRP, CDK5R2, MAPRE3, GPHRB, COX7A2L, SUB1, TPM3, NDUFS1, ADGRL3, LAPTM4B, VPS33B, TRAP1, PRR16, SIK3, PMPCA, PDE6H, IMPACT, LPGAT1, PBX1, IFFO1, AIMP2, COX6C, ARMCX1, PTGES2, HSDL2, DBNDD1, MPP1, APBA1, LRFN3, RRAGB, KIFBP, PPIH, HLCS, SLC30A5, DYNLT3, PRR7, ATP1A1, PEG10, PARP11, FAM110B, DYNLRB1, ACTG1, SCN2B, ACP2, ETNK1, HTRA2, FGGY, MTMR9, LRRC20, RPRD1A, CDKN3, RGS6, TUBA1B, PNMA1, PSMD4, GPATCH2, GYG1, RPGRIP1L, NDUFS4, PPIP5K2, NUP93, TRAPPC2, RPP14, BEX3, BFSP1, SLC35B1, TOM1L2, SLC25A3, SNCA, EMC1, ASS1, TRIM27, DDX25, ENTPD4, DHRS11, EMC9, PSMA4, PSMD5, UQCRC1, METTL22, NDUFC2-KCTD14, RPA3, BPHL, RPH3A, ATP5MF, PAK6, NAP1L2, PSMD1, OPTN, ABCC8, MOAP1, LZTFL1, SRRM1, SLC25A14, PEDS1-UBE2V1, GLO1, BTBD8, NUDT21, DAAM1, IGF1, ME2, DOP1A, PRC1, NEDD4L, VAV2, ORC4, SUCLA2, RPAP3, RAB15, SSBP3, TYMS, PSMB5, SNX10, SMARCA4, KCNB1, FOXK2, BCKDHB, SCD, PTP4A1, GLRX5, NAP1L3, PAK3, SLC2A8, TMEM222, ARHGEF4, TBC1D19, INA, KDR, GNB5, SMARCA2, MTARC2, ALDH1A3, PYROXD1, STAU2, NHP2, PCLO, NCKAP1, CAND2, CX3CL1, SHISAL1, SLC2A6, TMEM177, DKK3, MAP2K4, IVD, UBE3A, PLCH1, FKBP3, ENTPD3, CFL1, RMDN1, PRKCZ, NEDD8, SMARCA1, VARS1, EIF2AK2, PCNX2, HCRTR2, CLTCL1, SOD1, TIMM23, FEM1B, PIN1, NDUFAF5, JPH3, CSDC2, INO80B, STRAP, GSTO1, PCMT1, GCC2, RUSC1, HERC6, CLDN1, PRKAR1B, CYC1, API5, NUDT6, PIPOX, RSAD2, MAPK9, CYP2E1, KIFAP3, CCT6B, NME2, VLDLR, CDC42, MAPK10, ADAM23, GPC5, MCAT, BECN1, ANK2, SLC22A4, LOXL1, FECH, MREG, FDX1, PSMG1, CAMKMT, UBE2A, ACOT13, TMEM97, CLUL1, CADM3, MAGED2, CLTB, DHRS7B, SPTBN2, MRM2, PADI2, NRN1, PRPF18, DEF8, SEPHS2, TERF2IP, ABHD10, P2RX5, TRPC4AP, PIK3R3, MYL5, NNT, ATMIN, TRAPPC12, NDEL1, FAM117A, EXOSC9, CABYR, SLC6A3, CACNB2, IFT70A, KIAA0319, GNG3, LRP12, OTUD3, AZIN1, MAP3K13, OCRL, CDIPT, PTS, CTNND2, TMEM183A, VPS4B, PAPPA, NUDT4, SNX4, NDUFS2, LDHB, TOR1AIP2, TMEM62, PRKAR2B, B4GALT7, SRSF3, VAMP4, EIF1B, PSMD2, MAD2L1, YKT6, SULT4A1, SIDT1, RAB2A, DLG3, TIPRL, MRPL22, CCSER2, SEH1L, RER1, BABAM2, EXOSC4, NECAB3, ATP6V1C1, IDS, TSLIG3A, PTPRO, NUDT11, NECTIN3, GSTA4, ASH2L, FGF9, PTPN4, MYO5A, ACSL3, SPATA7, ARHGEF9, COPS2, MSRA, ANKH, ARHGAP19, SLC6A1, METAP2, GPRASP1, KIF2A, B4GALNT1, WDR46, DENR, DIMT1, MRPS18A, TXNDC9, DRG1, CHP1, SRSF9, LY6H, CAPZA1, CELF2, FH, ZNF804A, PARL, PMS2, POLR3G, LRRC40, DOK5, TCAF1, ABCF3, ARMCX5, BTN2A1, BCAS4, GLB1, EIF3J, ACOT8, NLK, SNU13, CDC123, USP13, YWHAZ, FRS3, HMGCL, CPLX2, SAE1, GNAL, GYG2, LIMK1, NUP58, RGS4, TNFRSF21, RRAGA, AACS, MAGEH1, G6PC3, FHOD3, RNF14, BBS7, CHST1, DNM1, OLA1, METTL1, SRA1, SMS, COXFA4, BCKDK, UROD, RDH11, SLC25A22, CALM3, INPP4A, GOLPH3L, WBP11, TFCP2, CRAT, EFCAB11, NAT10, STK39, MED4, MAP1B, SYBU, JMJD4, SCAPER, B9D1, YME1L1, MLLT11, CSNK1G3, GLS2, EPS15, UBB, SNAP25, PITPNA, DLK1, UQCRC2, HSD17B8, LDB2, NDUFB6, ACP1, RUNDC3B, ME1, EXOSC2, B4GALT5, MIA3, PCIF1, COX6B1, HMGCR, RHOF, SEC23IP, UCHL5, SLC39A9, TMEM135, POLR2K, MZT2A, MTCL1, PTPRU, NPTN, MAGI1, PFKP, HMGCS1, RARS1, TUBB3, LRP3, MAPK1, BEX1, UBE2K, AHNAK2, RNF41, PPP2R5C, TMEM168, RRAS2, SOS1, VSNL1, AP3B2, CETN2, DNAJC2, LSM4, TENM1, ARPC5L, NUDT18, BZW2, NCAPG, TBCE, PKP4, EIF3M, LYRM1, TMEM208, GABRB1, PCYOX1L, ATP5MC3, AUH, NIPSNAP1, SLIRP, NRXN3, ASTN2, EAPP, COX8A, ITFG1, NIT1, NAA35, TMEM70, PRPS1, MORF4L2, ATP5F1B, APMAP, PDZD8, DIABLO, DHX8, PCCB, USP14, SLC25A16, PAM, DMAC2L, RTN3, FST, SNCG, KIF3C, LANCL2, CCNB1, NECAP1, DDX10, LARP4B, ATP6V1H, CUX2, PID1, SLC25A12, MFSD1, RTL8C, BORCS8, TRIP12, ARHGEF17, ORC6, EDN3, NTSR1, GGNBP2, CDC50A, BCAT1, ABCG4, AGPS, LPCAT4, MFSD2B, PRMT8, ZDHHC13, DGUOK, F8, PSMB6, CAND1, MCTS1, CD200, TSPAN13, NLRP1, RPS6KC1, MRPS7, RASL10A, TMED3, ERBB4, SDHA, CCNA1, SENP5, ATXN10, ACOT7, ATP9A, PPCS, OBSL1, PEX11B, CDK5, ADCYAP1R1, ASMTL, TMX4, PTPRF, GDAP1L1, ATP6V0E2, ELAVL2, CHRNA6, REEP1, BPGM, MATN3, IDI1, CAMK1G, SPATS2, GABRA5, CHD5, CACNA2D3, SNAPC3, RBP1, SPOCK2, COX5A, RNF187, TM2D1, CMAS, STAM, FAM184A, GSPT2, PRKAA1, TMEM164, SRR, CHMP1B, ASAH1, ANAPC15, ATP1A3, PSMD14, SERINC1, PEX16, TMEM255A, CHL1, NRXN1, VAV3, BZW1, HNRNPD, NDUFA5, RBFOX2, PDLIM7, TTC19, PLXNA3, TSNAX, IRGQ, GRSF1, PDHB, TSN, SLITRK3, GOLT1B, KCTD2, PCDH8, TMEM41B, YTHDF2, QPCT, RCAN2, PARP2, CACNA1D, CCDC6, ATF7IP2, TOMM70, MED7, DCTN3, AGL, CCL19, IDH2, GLRB, WDR70, GLOD4, CLIP3, CALY, SLC22A6, CALM1, NDUFA9, TSPYL4, CAMLG, STS, MEST, ITPR1, DNAJB9, AMIGO2, SLC30A9, DRD2, FOCAD, CSNK1D, STX12, WASF3, SPINT2, CHRFAM7A, DAPK3, ARMCX2, MAB21L1, STXBP1, TEX10, UBE2V2, SYT17, ALDH1B1, SMPD3, SAMM50, EIF5A2, SCLY, RBM3, TCEAL4, ENY2, PPP1R2B, CGREF1, ATP2C1, TOLLIP, PRKACA, PRKCA, ST3GAL5, ZKSCAN5, CIRBP, CMKLR2, SEPTIN6, NBEA, RABGAP1L, NMD3, CYB561D2, PSMC5, GCOM1, TBC1D30, PLCB4, CACNG3, TMEM242, SLC25A4, DCX, PGRMC1, EXOC3, CTSO, ACTR10, AKAP9, RAB3GAP1, FBLN5, PEMT, ARL2BP, NARS2, MYL6B, ZNF33B, BNIP3, DDAH1, RALB, RETREG3, ASTN1, KLHDC10, ADRA2A, MTX2, RIMBP2, FBXO21, SLC7A4, TPGS2, USP9Y, HSPA13, COX11, TRIM37, ALDOC, MDH2, RAI2, VPS51, ARHGEF11, SLC39A7, ERC2, TIMM10, SCN2A, UBE3B, DYNC2H1, CLCN3, MCF2, SUSD4, GTF2H1, LAMA4, RAB14, TH, ATP6V1G2, MAN1C1, SCAMP1, RAB36, PSME3, SRPRB, IDH3B, SPIN2B, CYP51A1, SEMA3E, ST8SIA5, CISD1, YEATS2, TDRKH, SV2C, PPP1R7, ARFGAP2, FAR2, SPAG7, ADGRB3, MPI, SLC3A1, ZDHHC17, MRTO4, ALDH1A1, FADS1, PYGB, CHMP3, SYNJ1, TMED2, NXPE3, CEND1, ATP6V1D, PACRG, ANKRD17, CASD1, TAC1, USP9X, CRMP1, RAD51C, GFRA1, JPT1, EXOSC7, DDX28, ORC5, ZNF226, PEX7, PRMT7, PSMB2, PKNOX2, ATP5F1C, PSMD7, SRM, SMAP1, BBS4, ZNF492, INPP5F, PSMA5, MDH1, BDNF, SLC25A46, TRMT11, ACTR6, PWP1, KIF21B, MTCH2, DDC, VDAC3, RAB11A, IFT54, CDH10, TMEM209, MYL3, PFDN1, DBP, NRIP3, BCL2L13, NDUFB8, CACNA2D2, LPO, TTLL1, CARF, EBNA1BP2, RNFT2, DNAJC6, GABRA4, NSF, OSBP, KPNA1, ZNF423, EPHX2, NDUFS3, MRPS35, UCHL1, CERS6, HPGD, RCHY1, TBP, ALAS1, SLK, B4GALT6, LMF1, CYP26B1, UBA5, ATG7, HGSNAT, SMPX, ARHGAP6, PBLD, DCTN2, SEPTIN7, NOVA1, RNF128, TXNL1, SFXN1, RASA1, PPP2R5D, VGLL3, CHMP6, GLB1L, DCUN1D4, ACTL6B, HSF2, TBC1D9, DLAT, BASP1, FBXO28, ADARB1, AP3S2, DPYS, ATP5IF1, COQ10B, TIMM17A, OLFM1, CES2, NCAN, TPI1, DZIP3, PSD3, ATP6V1E1, MX1, HS2ST1, CHMP2B, CYP4F11, RIMS3, SLC25A32, CCDC92, SATB1, CCNC, TSPOAP1, LCMT1, DSTN, RAB1A, SCG2, RAC3, MRPL13, CNPY2, INSIG2, POMP, GALNT11, INPP4B, PSMD11, ASL, DDA1, VWA8, GOT1, TRAPPC2L, PLAA, IQSEC3, ACTR3, EEF1A2, AHCYL2, ARPP19, RTCA, EIF4E, EXOC2, CAPNS1, CACNB3, TFR2, HSPA12A, GPD1L, PCYOX1, SPRYD7, GRIA1, GGCX, PYGL, JMJD7-PLA2G4B, IL13RA2, RAB27B, PSMD6, GMDS, DNM1L, CAMK2B, GUCY1B1, SPCS3, HINT1, MMD, RWDD2B, RNF38, MRPL2, DHX57, PTPRN2, ATP6V1B1, NIF3L1, LETMD1, PDCD2, PHTF1, BEND5, WDR37, NDUFAF1, ARL4C, NAB1, BRCC3, SUMO3, UBE2B, PANX1, CNTN1, LYRM2, HLTF, TSG101, CYRIA, NDUFAB1, GCAT, CHGB, ZC4H2, EN1, PIP5K1B, UBXN6, CIAO1, CATSPERG, EIF2B3, GRPEL1, SLC25A13, NTSR2, GAPDH, SCFD1, PAFAH1B1, PTN, TUBA3E, PGAP6, USP7, SMYD3, APEH, ARL3, SCG3, SPHK2, POLR2C, THAP4, FEN1, PPAT, APOO, GSTM3, ZEB1, RIPOR2, GLUD1, MRPS30, DMTN, TCEAL2, RAB11FIP3, SKIC3, ATP6V0B, RERGL, ME3, SPATA20, ANKRD46, SCG5, NSMF, SHANK2, EEF1E1, CDC25A, UBE2L5, STOML1, MEAF6, TRIM58, SLC4A3, KIF11, E2F3, SMARCD3, PEX14, ATP2B3, ANK1, FDPS, PRKRIP1, SNRK, BLVRA, CCK, CBLN1, HNRNPA0, CDK14, DDX1, GCFC2, DGKI, MCFD2, PDE4A, PGAP4, AGTR1, MFSD6, BPNT2, RAB3A, FBXL2, DNAJA2, MAPK8IP2, DNAJC12, PRPF19, SDC2, MRPS10, DMXL2, AP5M1, IBTK, MARCHF5, PEX1, ACTR1A, SLC1A4, CUL3, RAB11FIP5, PNPLA4, TRPM2, SIN3B, TAGLN3, ABITRAM, EXOG, PTRH2, KLHL1, TFB2M, P4HTM, CITED1, ATF2, CLTC, PFN2, SRSF2, TUBA1A, GPR161, HPRT1, NANS, MIEF1, FKTN, AK5, MRPS15, TSPYL5, CDH11, EIF3CL, IGSF3, UTP11, USP12, MSANTD3-TMEFF1, STOML2, AASDHPPT, STN1, YPEL5, CNTN6, PSMD13, ATP8A2, NEFM, TRIM36, DIRAS2, GPRC5A, SLC23A2, FAM168A, CHD3, ESYT1, GDAP1, RETSAT, ATP5PB, EFNB3, CCDC25, MOCS3, MYH10, NETO2, CAP2, BTN2A2, DOLK, SLC38A6, SYT5, RAB7A, LIAS, GIPC2, RIT2, GFPT1, FABP3, TBL3, RTF1, CLSTN2, PPP3CB, RFTN1, OXA1L, FRY, IFT52, LRP1B, ANKRD6, IFT81, LDHA, TUBA4A, PANK2, GRIA3, TIMM23B, TNFSF10, SYT1, ASB6, STXBP5L, PLAAT1, DCLK1, SPCS1, EPCAM, ATP6V0D1, NDUFA2, FGF13, VAT1, TMUB2, MRPS27, NAV3, SH3GL2, TTC39A, ZNF329, TMEM231, CAB39, TTC1, MSH3, ATP6V1B2, DDHD2, AGTPBP1, ISCA1, SNCB, SLC4A8, LIN7B, ATOSB, WNT4, LRPAP1, TECTA, EMC7, COG5, ASIC2, PJA2, SEC22B, SMN2, CHN1, DDX51, SMPDL3A, RABEPK, SLC35G2, PDE4D, THNSL1, DCTN6, ELOVL4, ATP13A2, RRP12, CLGN, NOS1AP, DLST, EAF2, CAMSAP1, IL33, KCNS3, PRDX3, CDK5R1, SLC35E3, GUF1, NUBPL, R3HDM1, LUZP2, CDK16, ABCB9, TNIK, CCDC51, AGK, SRPK2, VBP1, BLTP3B, ATP6AP2, KDM1A, NIPSNAP3B, AAGAB, PDE1A, ACO2, AGBL5, SDS, TRPC6, GOT2, ARHGDIG, SLC12A5, SSR3, EXOC1, MINDY3, IARS1, SEMA3G, VPS11, PITPNM1, GSS, ACAT2, RPP40, MSMO1, GRIN1, NDN, UEVLD, GRB10, TUBB4B, ARHGAP44, REEP5, NTRK3, ARPC1A, ABHD11, IARS2, DDB1, PPFIA2, GGCT, DNAH7, ATP5F1A, HECTD4, RPL15, TNMD, VAPB, FBXL15, LXN, VDAC1, TOX4, UFM1, GPM6A, PRKACB, SLC9A6, OPA1, PYCR3, BEX4, RWDD2A, AGGF1, LYRM4, BRF2, FAM3C, AP5S1, ITPA, FXYD6, RSPH14, TPBG, MYCBP2, SPOCK3, MRPL15, DYNC1LI1, FKBP11, TTPAL, ZNF365, HIGD1A, DYNC1H1, KATNB1, PSMB1, ATP6V1A, BRD9, COPS3, PSMA1, MAGED1, TERF2, AVL9, GALNT2, BCAS2, TMEM14A, SRD5A1, RAC1, LANCL1, GBF1, AP3M2, TLK1, ARMC8, ARFGEF2, CRKL, FASTKD3, RAB6A, IFT57, DYNC1I1, TUBGCP5, SNAPC5, CYFIP2, PTDSS1, STX18, AJAP1, MKKS, TIMCC, UCK2, NMNAT2, PSMB7, CKAP4, PIGZ, CYB561, SNX16, HMG20A, HHAT, DMXL1, PSMD8, MRPL12, UQCR10, DHDDS, MED24, DNAJC8, IDH3G, MTMR6, LRRC2, DENND2A, ACLY, COPS5, PLEKHB2, CERK, REEP2, BABAM1, TP53BP1, LIMK2, CACNA1G, TASP1, RBKS, MARK1, RBP3, MAP2, SENP6, IMMT, GOSR2, ZFAND1, FBXO3, RTN1, ACOT1, SLC12A2, EHBP1, VAMP7, UQCC1, DDI2, ORC2, BCAP29, STAT1, PLCL2, CHCHD3, YTHDC2, NDUFB3, NDUFA1, STMN3, ACADSB, STYK1, MYT1L, NSG1, UBXN8, NDRG3, KIN, HK1, BMP2K, TIMM8B, OXCT1, ARHGAP24, GABARAPL1, ICMT, CRYZL1, DAPK1, OSBPL10, STK25, ZNRD2, RAP1GAP2, VCAM1, ACSL4, SLC41A3, RMND1, AMPD2, HR, L1CAM, GPX3, LGI2, UROS, SLC18A2, TXN, CAMK2G, STX7, NALF1, AP2B1, USP11, TUFT1, SNRPB2, PIK3R4, AP2A2, PCDHA1, SNRNP25, SEPTIN5, ARF3, HLF, SH3GL3, SLC18A1, GPI, RANBP6, PNPO, CFAP46, SCN3B, MKRN1, GLA, ZMYND11, ENTREP2, TUBGCP3, SYNGR3, CYB5R1, ABHD2, TM7SF2, PHF14, THY1, EBP, NHLH2, CDS2, ARL8B, DDX41, PUF60, VWA5A, NEFH, TRMT61B, RABL3, MRPL4, PLPP3, PNMA8A, KIF3A, CCT8, FAM216A, COPS4, FJX1, GPR85, SEC31A, CAPZA2, VRK1, LRRC47, PLEKHA5, COLEC12, PAK1, PDHX, NSG2, WNT16, AKAP12, PTPRM, ARMC9, PINK1, MXRA7, NDFIP1, PCSK2, GLMN, RAP1GDS1, WNT3, RAB6B, SRD5A3, CEP170B, SEC61A2, MRS2, AMACR, ENSA, SEC31B, CIAPIN1, INSM1, COMMD8, RRM1, PSMC2, KLC1, BRD3OS, ISCU, MOSPD1, TMEM35A, WDR12, PLGRKT, PFKM, SLC24A3, RFC3, ANAPC10, GNAS, UAP1, B3GALNT1, VAMP2, NIT2, MRPL42, CALB1, NIPSNAP2, GLRX3, CDC37L1, OGDHL, PITRM1, ENC1, SCN3A, STAT4, NDUFB5, KCNAB2, COMMD9, HERC1, WDR77, GMPR2, SLBP, NRG1, PEX26, GBE1, ANXA6, TOX3, RETREG1, TUBB2A, POP4, VPS13A, MARK4, CABP1, CNIH3, YWHAB, PRKDC, ARL1, ENTPD6, FARS2, PHKB, RND1, NF1, SUPV3L1, ACTR3B, SHOC2, QPRT, FHL1, TSPYL1, CDH8, PTBP2, SPA17, ASAP2, NELL2, NDUFA6, MRPS33, ANKMY2, SSBP1, ARFRP1, ORC3, DUSP26, UNC13A, RTN2, OAT, ADK, CKAP2, POLR3C, ENO2, ARF5, SERPINI1, CKAP5, PCSK1, SYN1, XPA, SUMO1, ANOS1, PSMD12, CNTNAP1, SNX24, PPP2R1A, RNMT, AP2M1, TOR1A, SLC25A44, NDUFAF4, NR4A2, AK4, KCTD9, ADH5, FRMPD4, PNMA2, INSIG1, UBE2M, DUSP3, NDUFA7, RGS7, OGFOD1, AP2S1, DCHS2, SAR1A, SETD4, PSEN2, RANBP9, GHITM, NUDCD3, SLC25A17, FBXW2, NAPA, LPIN2, ATPAF2, PREPL, GABBR2, DPP8, PIAS2, NSDHL, SACM1L, RPS6KA3, OSBPL3, GNAO1, RPE65, GABRG2, SCAF8, PRKCB, MGST3, GSTZ1, DCTPP1, NDUFA3, FAM174B, SFTPD, TCF25, CCDC28A, ZW10, CEP68, CLASP2, DNAI7, MECR, FIG4, MAP3K9, FOXA2, SC5D, FIBP, SV2B, G3BP2, PDLIM2, CAPRIN2, SLITRK5, PPME1, TMEM185B, DNAJB12, RCN2, EPHA7, RALYL, PPA2, TRPV2, ATP2A3, PJA1, ATP6V1G1, DET1, DNAJB14, TUBA1C, COQ3, DDX42, HEY1, SNAP91, ACOT9, MTMR1, TRPC1, ATXN7L3B, MYRIP, TTC9, RTN4, ATP5MC1, EIPR1, RAB5A, STAR, KIAA0513, GMFB, GALT, PPP2CA, CADPS2, RAN, POLR3B, ATP2B2, GET1, TUSC3, CRYGD, RIOK3, PTPRN, PARG, SLC20A1, KRT18, PEX3, SPATS2L, DCAF6, AKAP6, FABP7, NDUFA10, IGSF1, OXR1, HCCS, MTUS2, ADD2, MAPKAP1, GAP43, CRY2, NQO2, POLDIP2, PIGB, NISCH, ARFGEF1, SERGEF, UFSP2, BRINP2, APEX1, TUBB, RAP1GAP, IMPA1, PLCB1, EPHA5, PARN, CDK20, BNIP1, ANKRD34C, TBPL1, PHB2, UBE2J1, COG8, MLH3, EMC3, NEFL, THOC7, BLCAP, CDC27, ZWILCH, GTF2H5, EEF2, ACHE, XK, UBE2N, PPP2R5E, WBP2, AMPH, COPS8, MPPED2, FAM32A, CHRNB3, EXTL2, SEZ6L, SEC23A, DZANK1, ELAVL4, SDC1, DYRK1A, ZNF593, COX7B, LRRN3, MN1
Column: pgen.1004173.s003.xls-PD-DOWNREGULATED

Paper: PMC3930576 (part 2 of 9)
